Paper: PMC9592446
Source: Rummagene, which extracts columns of genes from supplementary tables. Genes are given as human symbols even where the study used another organism, and not in the table's order.

Column: medi-101-e31281-s007.xlsx-Supplementary_Table_S7-Entity_1
Genes (21): JUN SLC6A11 SLC6A6 SLC6A14 SLC6A3 SLC18A2 SYN1 SLC6A12 SLC6A5 TFAP2A PICK1 POU2F1 SNCA SSU72 CYP3A4 STX1A PDE3B GPR37 SLC6A4 DRD2 SLC6A16

Column: medi-101-e31281-s007.xlsx-Supplementary_Table_S7-Entity_2
Genes (17): SSU72 STX1A GPR37 SLC6A5 SYN1 SNCA SLC6A14 TFAP2A SLC6A12 CYP3A4 PICK1 SLC6A2 SLC6A3 SLC6A11 SLC6A4 POU2F1 SLC6A16
